Gene lists read by software from the paper's tables and supplementary files (Rummagene). Names were converted to human gene symbols, whatever the organism studied; row order is not kept.

Genes (93): ACTB ACTC1 AFP BRIX1 CD34 CD9 CDH5 CDX2 COL1A1 COL2A1 COMMD3 CRABP2 CRIPTO CTNNB1 DDX4 DES DNMT3B EEF1A1 EOMES FGF4 FGF5 FLT1 FN1 FOXA2 FOXD3 GABRB3 GAL GAPDH GATA4 GATA6 GBX2 GCG GCM1 GDF3 GFAP GRB7 HBB HBZ IAPP IFITM1 IFITM2 IGF2BP2 IL6ST INS ISL1 KIT KRT1 LAMA1 LAMB1 LAMC1 LEFTY1 LEFTY2 LIFR LIN28A MNX1 MYF5 MYOD1 NANOG NES NEUROD1 NODAL NOG NPPA NR5A2 NR6A1 OLIG2 PAX4 PAX6 PDX1 PECAM1 PODXL POU5F1 PTEN PTF1A RAF1 REST RUNX2 SEMA3A SERPINA1 SFRP2 SOX17 SOX2 SST SYCP3 SYP TAT TBXT TERT TFCP2L1 TH UTF1 WT1 ZFP42
Column: pone.0134793.s013.docx-0-Gene_name
Caption: of pluripotency, 31 genes correlated with stemness and 52 differentiation markers (see list in **S2 Table**)  Assay ID numbers, IDs and names of genes included in the TaqMan Human Stem Cell Pluripotency Arrays from Applied Biosystems, Life Technologies.List of the 90 stem cell or differentiation associated genes and 6 housekeeping genes (ACTB, RAF1, CTNNB1, GAPDH, EEF1A1, 18S) included in the Human Stem Cell Pluripotency Array from Life Technologies.(DOCX)  Click here for additional data file

Paper: PMC4536076
